Paper: PMC4882564
Gene lists read by software from the paper's tables and supplementary files (Rummagene). Names were converted to human gene symbols, whatever the organism studied; row order is not kept.

Column: marinedrugs-14-00090.nxml--Formulation
Caption: chitosan, alginate and sodium tripolyphosphate, according to a previously described method [32] with modifications (**Table 8**)  Values for the investigated variables during formulation studiesF0F1F2F3F4F5F6F7F8F9F10F11F12F13F14
Genes (10): ATP5PF F10 F11 F12 F2 F3 F5 F7 F8 F9
